Gene lists read by software from the paper's tables and supplementary files (Rummagene). Names were converted to human gene symbols, whatever the organism studied; row order is not kept.

Genes (5): APC, WNT3, WNT10A, AXIN2, CTNNB1
Column: v1.xml-Table_1-Mutated_Gene

Paper: PMC3140915
